Paper: PMC13703215
Source: Rummagene, which extracts columns of genes from supplementary tables. Genes are given as human symbols even where the study used another organism, and not in the table's order.

Column: v1.xml-Table_2-Gene
Genes (7): RUNX2, COL1A1, BGLAP, ALPL, TGFB1, SPP1, BMP2

Column: v1.xml-Table_3-Marker
Genes (9): CD44, ALCAM, NT5E, THY1, NGFR, MCAM, PDGFRB, ENTPD1, CSPG4
